Paper: PMC6288617
Source: Rummagene, which extracts columns of genes from supplementary tables. Genes are given as human symbols even where the study used another organism, and not in the table's order.

Column: kjme-2018-110.nxml--Panelist
Caption: agreement is high. High agreement among panelists was frequently observed for the bookmark method (**Tables 3**)  Intra-Panelist κ Coefficient Values for Each Method1stp1p2p3p4p5p6p7p8p9p10p11p12p13p14
Genes (6): EXOSC10, EXOSC8, EXOSC1, EXOSC6, EXOSC9, EXOSC2
